Gene lists read by software from the paper's tables and supplementary files (Rummagene). Names were converted to human gene symbols, whatever the organism studied; row order is not kept.

Genes (1695): TRIM32, DDX21, HIVEP2, NPEPPS, HECTD4, BEGAIN, FIP1L1, MGLL, CDH9, TRPM3, DAGLA, MOBP, TBR1, APBA1, P2RY12, APC, PITPNC1, PALM2AKAP2, HDGFL3, RABL6, BZW1, GEMIN5, SYT3, SNX11, PPIP5K2, CDK12, TRMT1, MACROD2, SCN8A, DLG1, PRKACB, TEX2, TGOLN2, AIFM1, TRA2A, PSMA3, KCTD16, ATP1A3, RMDN3, CDK13, SEPTIN7, PREX1, ASB3, ZSCAN21, DYNC1I2, CADM2, GPRASP1, MTUS2, RIMS3, SYNPR, ADCYAP1R1, KANK1, CDH6, HDAC1, PTDSS1, DENND5B, YWHAQ, TBC1D9B, TCP11L1, WWC2, KIF1A, YWHAH, EEPD1, RPLP2, REXO1, PTPN11, ARPP19, PPP3CB, HNRNPH1, RIC8A, FCHO2, RASGRP1, RUNDC3A, CBX5, AKAP7, CPSF2, RALY, HNRNPA3, PPIG, RAB8A, PLEKHA6, SLC35G2, PTPRN, TNS1, TRIP12, DLGAP1, MAP3K7, PHF24, NECTIN1, MTA3, MCOLN1, CAMK2G, ATP5F1B, MAP1S, BYSL, PRKAB1, SQSTM1, GRIPAP1, CTNNA3, PEX1, HDGF, RABEP2, GOLM1, PGBD5, CSDC2, CC2D1A, PHACTR3, SRRM2, VAMP2, WAS, MB21D2, KCNQ5, PCLO, NPDC1, LRP12, FRAT1, TAB3, RGS7, MIEF1, GPR162, HEPACAM, SPTBN4, IRF2BPL, JPT1, MYH10, PRKAR1A, NUMA1, SPTBN1, CLGN, MYH9, SULF2, ADNP, BAALC, PCDH17, ARHGEF26, LRRC8A, SYT11, SLC23A2, PSMA5, PFKL, EVI5, FXR2, PPP1R21, LCMT1, SF3A3, KCNH5, EXOC6, RAB3IP, TMEM240, PACSIN1, PTPN23, CWC22, CAMKV, SIK2, MAPK10, DDX54, ZFYVE26, DMTN, DBNL, PPP2R5E, DTNA, CNBP, KCNB1, GPRIN1, NELFE, PHIP, PITPNM3, SPEN, ZMYM4, GPN1, ARFGEF1, SNX21, FGD6, ADD3, KARS1, DBNDD2, VPS4B, PPP2R5A, NDUFS8, LIMK1, RIOK3, CHD6, MAP4, FOXK2, MAP7D1, MARCHF1, RTN1, FGF13, FAM131B, MAP4K4, PCYT1A, GLUD1, RALGAPB, HSPA12B, KCNJ2, POM121, ARHGAP21, FARP1, PBDC1, OTUD7B, AMPH, NTSR2, MFAP3L, SLC4A3, PCIF1, TAF6, RAMAC, RBM39, SYNJ1, CACNB4, SHISA7, SLC20A2, TCEAL3, NRGN, HMGN1, SEC23IP, TBC1D10A, ATP1A1, PLCB3, VPS13D, MAPKBP1, LMTK1, GPR158, EPN1, KLC1, GPM6A, LAMP5, NMT1, VPS26B, CADM3, MATR3, ADGRL3, NOP58, HNRNPLL, DLGAP4, TACC2, CCDC25, CLCN6, AGFG1, ADGRB2, DNTTIP2, TOP1, C2CD2L, EVL, VPS53, RABGEF1, SLC16A1, RNF11, SLC4A4, LRRFIP1, FNDC5, SIPA1L3, PCNX3, CLEC2L, CTNNB1, OSBPL8, UCKL1, SEPTIN2, RGS17, VPS4A, SNN, TLE3, STX12, SNRNP70, NCKIPSD, STIM2, PPP2R5B, FSD1L, MAK16, KALRN, AVL9, DCAF8, ZFPM1, SKIC2, HOOK3, SGTB, PSMD2, PIK3R4, RIPOR1, CASK, GNAS, UNC13C, DDX59, BCL11A, NDRG1, PPP6R3, ANK2, CLIP1, SCN2B, RAPH1, TTI1, SHC3, POLR3C, LINGO1, TJP1, ARL13B, DOCK1, NUDT10, DRD1, PLPPR4, BCL11B, DMXL1, RPS6KC1, KCNH2, SLC16A7, JAKMIP1, SRSF10, TMSB4X, EIF2B5, PGAM1, PTPRA, TTYH3, DMD, SHISA6, KIF2A, UHRF2, VTI1B, GRK2, SPTBN2, GAS2L1, PEA15, ATP2B2, TXLNA, TRIO, WIPI2, GLCE, STRIP1, MTA1, SNTA1, ACAP2, TLCD3B, SRCAP, PTPRN2, OTUD7A, CYFIP1, TOX4, ARVCF, ADCY2, WASL, NUDT5, GRM1, GPR137C, RAF1, BCL2L13, RTN4, ARHGEF28, SH3KBP1, INF2, BIN2, KIF1B, HSD17B4, BSN, SRGAP2, CSTF3, MYT1L, SF3B1, DNMT3A, SRSF3, SPIRE1, MTDH, GIT1, RBMX2, OSTF1, RELL2, SSTR2, DMWD, CABLES1, MYO18A, PFKP, SLC4A7, AKAP10, CGNL1, TMEM108, BCL9L, WDR44, LMO7, NLGN3, SPEG, SMPD3, OTUB1, SPARCL1, TMEM38A, CRACDL, UBE4B, DHX16, ISLR2, PPP1R1B, SLC44A2, GYS1, CDS2, CHAMP1, WNK2, ARFGAP1, NBEA, FAM171A2, SCN2A, NCOA2, SYN1, PSMA1, CACNG8, VANGL1, WDFY3, SCAMP1, USP10, SYAP1, HTATSF1, MON1A, PPFIA1, FBXO41, SNRNP200, BCAS1, PPP6R2, SLC4A1AP, CDR2L, ZBTB16, UPRT, CNOT3, DIP2C, SLC43A2, BRPF1, FADD, TENM4, RRP12, KCTD12, SRP14, RTN2, PPP1R7, HSPBP1, DIXDC1, MCF2L, EPB41L3, TYRO3, GPRIN3, KANSL2, ATG2B, ZC2HC1A, RSF1, SLTM, DENND4B, USP8, ZBTB18, GRIN2B, AP1S1, TLE5, USP15, FBXW9, PPP1R3D, YWHAG, NWD2, SLC7A8, STX1B, GATAD2B, CAND1, CNNM1, TSR2, CCDC120, CDS1, ELMO1, BLTP3B, SRSF2, EML6, CCM2, CCAR2, G3BP2, PRKAA1, SLC39A10, SPIRE2, IQSEC2, PPP1R1A, TH, DGKQ, CDH10, ADRA1B, PCDH7, NSMF, PSEN1, AKAP8L, PPP1R2, VPS50, TANC2, PAN2, MTMR4, DZIP1L, USP35, DNAJC5, SIRT2, BIRC6, SGTA, INTS3, RIC8B, CDC42BPA, CLINT1, RUSC2, OSBPL3, BNIP3L, KCNMA1, LUC7L3, STMN1, TMED8, DAXX, INPP5J, YBX1, TRAPPC14, ARPC3, PTBP1, CBARP, FZD3, GOLGA1, NUP98, GTPBP1, LRRC7, RALBP1, CRMP1, CLDN5, KBTBD11, GRIP1, CREG2, RELCH, PRKCA, RRBP1, PKN1, LURAP1, IRF2BP2, ITSN1, GPATCH8, MTFR1L, MTMR7, BOD1L1, PDE2A, WDR48, MTRES1, CELF2, TXNL1, SNX24, ATRX, DIDO1, DNAJB2, SLC22A5, KATNB1, MYEF2, OGFRL1, BNIP3, IFT38, STT3B, KCNH7, HMGCS1, SFR1, ZNF318, TPD52L2, CTNND2, GRAMD1A, SLC24A2, VAMP4, STAC2, HERC1, ALAD, APPL2, ERCC4, YWHAZ, NFIA, MAP1B, TRIM28, XKR4, ADCY6, CROCC, PDCL3, ATP8A1, CCDC88A, MAP1A, SYT2, ASAP1, CACNA1B, RPTOR, ATP2A2, STXBP5L, CSNK1E, ATXN2, TAOK3, TMEM132E, YWHAE, SLC7A4, PPFIA2, SYT1, GNAO1, AP2A1, LRFN4, NOS1, LEO1, NCAM1, RAP1GAP2, RBM5, WDR37, DNAJC1, SRPK1, SCG2, ZC3H12B, MAP7D2, AKAP8, NF1, ABL2, ATAT1, ARHGEF7, SLC1A2, MCRIP1, ARHGAP12, SERTM1, SNX27, ABLIM3, OGFR, TTC3, ARHGAP23, EXOC2, DGKH, KSR2, CCP110, INTS10, MTMR1, VGLL4, RBM14, DDHD1, CD2BP2, REPS2, EIF3C, SLC36A1, REPS1, CELSR2, CELF5, EIF4G3, OPRD1, FNBP1, NACAD, SLC38A1, AP3B2, SLIRP, BIN1, SYBU, SLC30A3, AMBRA1, HSPA8, PAXBP1, SATB1, TIAM2, LUC7L2, NPM1, JCAD, CTNND1, ASTN1, ARRB1, MRE11, SPATA2L, HNRNPU, PHACTR2, ANKRD34A, PCM1, FMN2, GRM5, GABBR1, GPHN, EXOC7, SUDS3, RC3H2, DYRK1A, SBF1, STARD10, LRFN1, CADM4, TFIP11, CHAT, PLXNA2, SETD2, FOXK1, KCNK1, CEP170B, ZC3H4, CHD2, DPYSL5, EPS8, SPTB, KDM1A, PDE4A, USP31, PPFIA3, IQSEC3, ACAP3, GPAM, CLASP2, FRMD4A, COQ9, GNB1, NMT2, NOP56, PRKCE, CLK3, KAZN, MAPK8IP2, GIGYF1, LSM14A, YWHAB, DLGAP3, EEF1B2, ZFP37, ALKBH5, OSTM1, HACD3, CDC26, HNRNPAB, MAP3K10, SREBF1, INTS1, ARHGAP1, CAMK2D, BCR, PANK2, RAPGEF1, MEF2C, SYN3, NAPEPLD, HECW2, RBM15B, NGEF, PLCL1, TRAPPC8, CACNA1D, EIF5B, ACBD5, SGIP1, CTTN, PKP4, SLC20A1, UBR4, PTDSS2, NSD1, LRRC42, MAPT, WAC, RBCK1, DTD1, HUWE1, NHERF1, STAMBPL1, CCDC6, DDX42, NCOA7, LIMCH1, PML, RBM10, HMGN3, JMY, CPLX2, PRKRA, STRN, KCNQ2, NCOR2, SCAF1, POLR2A, PALM, CNKSR2, CCDC22, MBP, BZW2, NHEJ1, GPATCH2, BRAF, MIA2, MYO5A, STX4, SPAG1, TGFBR3L, SLC39A6, HDAC4, OTUD5, ARMC10, RAB3A, COTL1, NOP2, ABR, BOP1, DOCK9, CHRM1, PAK1, SRSF11, SNAP91, UBE2E3, EIF4H, CDKL5, TMPO, SATB2, RAPGEF2, MAST3, PLCD1, RAB1A, STK4, L1CAM, SLC19A2, USO1, SH3TC1, IWS1, HSP90AB1, SYNPO, PHLDB1, SHISA9, AMER2, HNRNPL, EDC3, PPP1R3E, AHCYL2, LYPLAL1, PAK6, THOC5, SCRN1, EEF1D, BORCS6, PI4KA, PURB, LYST, C2CD4C, ARHGEF2, CEP41, DGCR8, RIMBP2, SEC31A, NEFM, CCK, CASKIN2, LMNB1, CACNB3, USP39, CHMP2B, PCYT1B, HDLBP, GRAMD1B, MPP2, PITPNM2, THUMPD1, CLNS1A, PEX19, TRAPPC12, KLC2, ATP2B3, TCEA1, SSRP1, FAM171A1, CDH8, RGS12, HID1, EML1, ARID1A, ARHGEF12, TPBG, IFIH1, AKAP12, ATCAY, BLOC1S3, TSPAN4, BAG6, CDH11, CAMK4, RCOR3, BRSK1, LNPK, BPTF, GSK3B, PEX5L, ATN1, LMTK3, MAF1, COPS3, SVOP, FLT3, RPRD2, TXNDC9, PUS1, TBC1D4, GAK, ATL2, BLTP3A, MACROH2A1, MON2, DPYSL3, HLCS, SLK, SNX25, PTPN3, WTAP, BRWD1, MAST1, AMPD2, CABYR, SCYL3, SYNGAP1, TMEM94, SNX17, SLAIN2, RASGRF2, TANGO6, GNAZ, RERE, RNF20, TTC9B, PLPPR5, FAM135B, JAKMIP2, MYH11, CNTNAP2, ANLN, CCDC177, CACNB1, HIRIP3, TMF1, MLF2, DDX46, TMEM11, PRKAR2B, ATL1, CNOT12, CCDC92, SV2A, PTPN12, NAPG, UNC80, SNX29, GTF2F2, PNN, MYH14, FRA10AC1, CRHR2, WDR26, RPL22L1, IMPACT, CD34, PUM1, ERC2, CDC42EP4, BCAN, ARHGAP39, PRKCB, FAM117B, UBA1, MAP6D1, UNC119, ZFYVE19, RNPS1, TCOF1, CADPS, SGSM1, STXBP5, INA, MAP3K13, RETREG2, ATG9A, RANBP3, BAIAP2, FHIP2A, DCLK2, CARMIL1, GOLPH3, RYR2, VPS13C, RTN3, DHX9, PALMD, PALM3, EHBP1, ABCA2, TRIM3, GBF1, CPSF7, FUNDC1, RABGAP1, BRF1, PPHLN1, OSBPL10, TMEM25, WDR75, DCLK1, DBN1, OSBPL6, ORAI3, RCSD1, CAAP1, RIMS2, CAMK2A, UBXN1, BRAP, CNTNAP1, CLTA, SF1, PPM1G, PCNP, AGAP2, PALS2, CACNA1E, KIFC2, ITGAV, ELAVL4, IGSF9B, TAMALIN, REEP1, PRKCG, PTGES3, ATXN2L, MED1, PDLIM5, KIF1C, CSDE1, PSMD1, TMEM245, SIPA1L1, PTPRZ1, SEC62, SLC12A5, GNG12, ABI1, RABEP1, WDR7, HNRNPUL2, TBC1D2B, KLF13, PA2G4, PCNX1, NDRG3, TMEM63B, MYRIP, TMEM163, ITPR1, LARP7, CNR1, DOCK7, ZFAND2B, MARCKSL1, MARK2, CACNG2, LGALSL, CLDN11, DACT3, GPR17, ATP8A2, TCF20, FBXO10, CBX3, ARFGAP2, ABI2, OPALIN, PPP1R9A, ZSWIM8, GIT2, ACTR3, MIA3, ACE, GARNL3, DEK, CHD3, MAPK8IP1, SNRNP27, CPSF6, FRY, KCNT1, ADD2, KIAA0513, EPN2, RALGAPA1, NRCAM, DNM1, STXBP1, NDRG2, ABLIM2, PURG, SRSF1, KCNH1, FBXO31, AQP4, CCNY, RIMS4, ANKIB1, EVI5L, NEDD4L, GABBR2, SCN1A, CHD1, EEF2, PDE8B, RALGPS1, PRKAG2, STX1A, PCDHGC5, SPRED1, DYNC1I1, NRXN1, MTPN, EIF4ENIF1, LMTK2, MAPK1, YJU2, KAT7, ROCK2, TMEM200C, PPP1R11, CDK14, KCTD4, GMIP, ARHGEF11, CAMK2B, U2SURP, MAPRE3, ZFR, RETREG3, NDRG4, CDV3, FRMD8, ZDHHC5, FAM219A, PRKAR1B, EFHD2, UBAP2L, PLEC, CAP2, MBD2, AJM1, VCPIP1, PIP5K1C, SMARCA4, HECTD1, KIF21A, SF3B2, XRN2, SNAP25, AKT1S1, FSD1, SLC2A13, MYO16, PRICKLE2, ADGRL2, GSK3A, BUD13, RSRC2, ZNF704, FXYD1, CLASP1, XPC, SLC4A10, NFIX, GMPS, PDCD5, SRPRA, API5, BRD1, BCL7A, MACF1, ZC3H18, ELAC2, PACS1, ATXN3, SORBS1, ANKRD13D, EYA1, SPTAN1, SNRK, ARHGAP32, LMNB2, SCG5, CX3CL1, SUSD5, ERC1, SHANK1, SLC7A14, PI4KB, HNRNPA1, MECP2, NEFH, DKC1, SERINC1, CMTM4, OGA, GPSM1, EDC4, PODXL2, ADRB1, MAMSTR, KCNAB2, DEPDC5, VPS26A, NFX1, MAP6, CACNG3, FAM169A, ARHGAP20, ZC3H13, ACLY, THRA, NANS, KCNB2, CYB561, SMARCC2, PEX10, KIAA1217, CCSAP, PPP1CC, ZBTB11, CYLD, JPH1, RGS7BP, RPH3A, VPS9D1, NSRP1, PLCB1, SEMA4A, LYSMD2, TMEM63C, MTSS2, PRR12, NUCKS1, CLCC1, USP11, TAX1BP1, CACTIN, SMIM13, VPS35, SHANK3, PPME1, NRBP2, PLCL2, PI4K2A, RSRC1, HABP4, BASP1, CAMSAP2, SNX14, DNAJC6, MTCL3, RPLP1, CEP170, VCL, BAZ1B, MICAL3, CLCN2, SPHKAP, TMEM179, TPPP, SLC12A6, SORBS2, EIF4B, BMPR2, FXYD7, DIP2B, LPGAT1, NUMBL, SASH1, USP9X, ESRRA, GSG1L, SIPA1L2, PLEKHA5, PLPPR3, DPYSL2, SMN1, TCHHL1, CAMSAP1, PDZD8, SLC1A3, TBC1D5, HCN1, DHX40, G3BP1, GPM6B, C2CD5, STK39, KCNA3, RPL6, ATG4B, MINDY1, SLC9A6, RPLP0, KCNJ1, PRRC2C, DYNC1LI2, SHROOM2, PLCH2, ARMH4, PPP1R12A, KPNA3, CHGB, HSPA4, SOWAHB, RAP1GAP, PDLIM4, GIGYF2, RBM8A, CDK16, AKAP5, CSPG5, DLG4, DENND1A, HCN2, SYN2, RBM33, SRSF5, CPEB3, RPS3, BTBD8, SRRM1, ACIN1, USP47, KLC4, DAB2IP, SLC6A11, RPS28, CDK17, PITPNM1, TNIK, GAP43, FBXL3, FRMPD3, PRP4K, HDAC5, PTK2, ADCY9, USP7, TAGLN3, TLE4, CCDC85A, HNRNPA2B1, SON, DENND5A, WWC1, SNX2, NACA, GPS1, LZTS1, LARP1, HNRNPC, CTR9, TOM1L2, SRCIN1, FAM171B, AAK1, NEMF, HMGA2, ADAM22, CERT1, MLLT1, TOP2B, PHRF1, EI24, CDC37, EML2, LUZP1, SLC18A2, OSBP, UBE3A, GTF2F1, MID2, CNOT2, KCND2, CNP, COMT, ZC3HC1, ZNF219, NCOA5, TSC22D4, KCND3, CACNA1C, FAM234B, MAST2, GSE1, DNM1L, SCAF8, ARHGAP35, CPD, RNMT, NHSL2, DENND1B, NUDC, EHD3, SRSF4, UBQLN2, HDGFL2, KMT2D, SEC16A, PSIP1, MADD, STMN3, FSCN1, CCNL1, HSP90AA1, U2AF2, NR3C2, ATP1A2, MIOS, LEMD3, TRIM44, DDX23, LRRC75A, ARMCX3, RRAS2, SLC7A6OS, ZRANB2, NBAS, KCNJ10, MGRN1, CHGA, CDKN1B, SLC17A6, DDA1, PHYHIPL, CANX, SLC6A17, TARDBP, YTHDC2, EIF3B, KIDINS220, HDAC2, GNL1, OSBP2, ASAP2, DDX41, PLXNA1, UCHL1, CAVIN2, MAG, MYCBP2, PRRT2, PDAP1, TAOK1, UBE2O, SPAG9, VCF1, BCKDK, DMXL2, SGK3, DLGAP2, MTCL1, DPP10, KIF3B, SGPP1, SMARCAD1, ZNF148, SRPK2, BRSK2, ZBTB7A, CAVIN1, RAB11FIP5, OXR1, CAMKK2, NDEL1, AP3D1, PLN, OPRL1, ACACA, FHIP1B, OTUD4, GAD1, HMGA1, BLTP1, UTP18, EPB41L1, CABIN1, CEND1, SLC17A7, MAGED2, KCNA2, ANAPC4, EIF4G1, SYT7, USP32, ZCRB1, JUNB, PRRC2A, SRGAP3, SCAMP3, PHF2, HNRNPM, MARCKS, DDX24, CFL1, USP20, DYNC1LI1, SRGAP1, CLIP3, GGT7, DLG2, MAP2K4, DCTN1, COBL, GAS7, PDE4D, LYSMD1, IQSEC1, SORT1, LEMD2, STK11IP, GJA1, DAGLB, STK32C, SCN3B, PRRT3, PRPF31, RASIP1, LRRC4B, CASKIN1, NUFIP2, SLC6A9, STIM1, PDS5B, THRAP3, BCLAF1, ANKS1B, LARP4B, RANBP10, PRPF38B, LLGL1, PDCL, TCEAL5, R3HDM1, MAP9, SNPH, PRPF40A, CAMSAP3, GABRA3, EAPP, SEPTIN4, PHTF1, PPM1E, ARHGAP25, NRDC, SLC9A1, NOL8, MINK1, GCFC2, PPM1H, IRS2, R3HDM2, SRRM3, WWOX, LRRFIP2, GFPT1, ABCC1, GRIN2A, LRRTM4, HSPA1A, AHI1, ABLIM1, WFS1, ULK1, ANP32B, MTX3, CLIP2, USP5, GAPDH, PSD, CTNNA2, SSH3, LPIN2, KCNV1, PDE4B, HECA, NFASC, CTNNA1, GAPVD1, CBLB, RBM17, GPRC5B, DLG3, HNRNPK, PRICKLE1, LIN7B, ARFGEF3, NAV1, HECW1, DST, WWP2, UBN1, GABRB3, KIF21B, TMX1, SYT17, UNC13A, ALYREF, RIMS1, ANK3, CAMKK1, TRIM9, SHANK2, LRRC4C, SLC35A5, APBA2, ANKRD63, SEPTIN5, DLC1, AAGAB, RAB6A, FBXL20, NEDD4, SEMA6D, MARK4, ATP13A1, KAT5, AKT1, SEMA4D, MXRA7, HSPA12A, TTBK1, MAP2, ATP2B1, PREX2, LBR, NHSL3, EIF5, BRD8, PRPF3, SAMD14, ZFAND5, ARPP21, PPP1R12B, PACSIN3, CIT, TJP2, NSF, NIPBL, SIN3A, NAB2, WDR20, ILDR2, MAPK8IP3, ARFGEF2, PNISR, RB1CC1, KSR1, TRA2B, PUM2, TCF4, LMNA, PGRMC1, CPNE6, PDHA1, WRNIP1, EMB, TTC7B, PRRC2B, HRH1, MFF, QSER1, ABCF1, AFDN, NFIC, PPP3CA, CACNA1A, HNRNPD, RNF19A, UBXN2B, PJA1, CIC, CTPS2, MARK1, TRMT10A, CRACD, KCND1, AGAP1, ADGRB3, PCDH1, PLEKHF2, SLC6A15, PLPP6, ARHGAP5, ZHX2, USP24, DROSHA, PSD3, PCDH19, FYN, TOMM70, TRIM2, TBC1D22B, BRD3, CSNK1G3, H2AX, ERMN, ADD1, GJC2, SEH1L, SRSF7, PRPF38A, RICTOR, ACSS2, NEO1, ATP6V0A2, LMBRD1, DNM3, GATAD2A, RASAL2, VPS51, KPNA4, NSFL1C, ISCU, OXSR1, RALGAPA2
Column: DataSheet2.xlsx-KSEA_Input-Gene
Caption: Click here for additional data file

Paper: PMC9928955
